Paper: PMC6544577
Source: Rummagene, which extracts columns of genes from supplementary tables. Genes are given as human symbols even where the study used another organism, and not in the table's order.

Column: main.nxml--Gene_symbol
Caption: >2 or <0.5; 12 gene sets were up-regulated, and 40 gene sets were down-regulated (**Table 5**)  Microarray analysis of jejunum in piglets fed diets with different proportions of crude proteinHTR1DBMP3HMX3IFIT3MMP11SLA-6OBFC1PGLYRP4LOC100154160RUNX1T1SEMA6DANG1ATP4BBPIBST2CCL2CCL28CXCL2CSF2LOC100037951CRISP3CYTBDUOX2DUOXA2EGFL8E3FCN2FXYD3GIFGLULLOC100156419HSD11B1LTFND3ND4KCNA1REG3GREG4RNASE1SDSTCN1LOC100621891LOC100516673TNNC2
Genes (35): LTF DUOXA2 KCNA1 MT-ND3 STN1 HTR1D CSF2 CCL2 BMP3 SDS TCN1 FCN2 REG4 ATP4B FXYD3 SEMA6D CCL28 PGLYRP4 RNASE1 BPI MT-ND4 REG3G MT-CYB RUNX1T1 DUOX2 TNNC2 HSD11B1 GLUL CXCL2 EGFL8 HMX3 IFIT3 BST2 MMP11 CRISP3
